Paper: PMC3627109
Source: Rummagene, which extracts columns of genes from supplementary tables. Genes are given as human symbols even where the study used another organism, and not in the table's order.

Column: rsif20120990.nxml--C4_core_at_DTB_with
Caption: The full lists of the genes in these four cores are listed in **table 3**  The names of the genes included in each of the four clusters' cores. For each of these clusters, the title row shows the cluster's label, the binarization configuration under which it has been chosen and the number of genes included in itPIG1PIL1PRY1PST1ROD1SED1TEC1YLR194CYNL134C
Genes (7): FAR1 LSP1 MCM2 MCM3 MCM4 MCM5 MCM7

Column: rsif20120990.nxml--Unnamed_4
Genes (5): MFGE8 NUFIP2 PRY PTBP3 ST8SIA4
